Paper: PMC7710648
Gene lists read by software from the paper's tables and supplementary files (Rummagene). Names were converted to human gene symbols, whatever the organism studied; row order is not kept.

Column: mmc7.docx-0-Gene_Symbol
Caption: Table S6
Genes (235): A2ML1, ABCA13, ACAD9, ACSM2A, AFMID, AK8, ALDH3B1, ALPK1, AMOT, ANKRD35, APBA3, APOH, APOL6, ARHGAP20, ARHGEF10, ARHGEF37, ARID3A, ARSF, ATP11A, ATP4B, BAAT, BDP1, BEAN1, BKGD, BTBD6, BTN3A3, C7, C9, CACNA1H, CASP10, CBS, CC2D1B, CCDC186, CCDC39, CCDC61, CCN4, CD163L1, CDH22, CEP112, CGN, CMYA5, CNDP1, COL27A1, COL5A1, COQ8B, CPZ, CRACR2A, CRELD2, CROCC, CUBN, CYP2A13, CYSLTR2, DAAM2, DCHS2, DHX37, DIS3, DMXL1, DNAH14, DNAH2, DPEP1, DPP7, DPYSL4, DSG4, DTX2, DYNC2I2, EGLN2, ELOVL2, EPX, ERN2, EXO1, EXO5, EYS, FAM187B, FANCB, FAT2, FAT3, FBN3, FBXW10, FCER1A, FGD4, FHL3, FN1, GABRP, GIGYF2, GOLGA3, GPAT2, GPR151, GPR158, GPRC5C, GYS1, H1-7, HEATR4, HELZ2, HEPH, HFE, HPSE2, HTR2A, IFNL3, IGFL4, IGSF9, IL17RC, IL40, IL4I1, IQSEC3, ITPRID2, KAT6B, KCNA4, KCNK3, KIF13B, KLK14, KNTC1, KRT12, KRT13, KRT84, KRTAP10-11, LGR6, LPA, LPIN3, LRP4, LZTFL1, MAP4, MBL2, MCF2L2, MEGF6, MICAL2, MRPL12, MRPL4, MRPS15, MRPS21, MSH3, MST1, MT1E, MUC5B, MYADML2, MYH3, MZF1, NCF2, NCOA3, NEB, NGF, NLRP11, NLRP2, NLRX1, NOTCH3, NOTCH4, NOX3, NPHS1, NR0B2, NTMT2, NUMA1, NUP210, OR10A6, OR10C1, OR13C5, OR1L3, OR4K14, OR4N5, OR51G2, OR5M1, OR5M10, OR8U3, OTOP1, OXSM, PALM2AKAP2, PCDHA7, PDE11A, PDE4DIP, PDZD7, PEAR1, PHLDB3, PIP, PITRM1, PKIG, PKM, PLEKHN1, PLPPR2, POC1A, POLQ, PPP2R1B, PRODH2, PVR, RAB11FIP5, RAB3GAP2, RASAL3, RASSF8, RBM23, RET, RIN1, RNF123, RNF19A, RRS1, RUBCN, RUFY4, SLC22A10, SLC6A20, SLCO2B1, SLFN12L, SLFN14, SPEF1, SPNS1, SPTBN5, SQSTM1, SRP14, SSTR5, STPG3, STRN3, SYNE2, TACC2, TBC1D10A, TNS1, TNXB, TPSG1, TRAP1, TREM2, TRIB1, TRIO, TRIOBP, TTLL2, UBXN6, UNKL, USP17L2, VSIG10, VSIG10L, VWA7, WDR25, WNT10A, ZDHHC11, ZNF101, ZNF211, ZNF33B, ZNF438, ZNF483, ZNF600, ZNHIT2, ZP3

Column: main.nxml--Gene_Symbol
Caption: the top significantly differential genes. Fifteen genes were calculated to show significant differential expression (**Table 2**)  NCOA3wt and NCOA3polyQ significantly differential genes identified by the NetworkAnalyst platformEYSSEMA3DFAM20AGABRB2CPAMD8STRA6VEGFAABCA6GNG11LRRC31EBF4NCKAP5ODC1BCL2SORL1
Genes (7): COL27A1, COL5A1, KIF13B, KNTC1, NCOA3, SPNS1, SSTR5

Column: main.nxml--Symbol
Genes (15): ABCA6, BCL2, CPAMD8, EBF4, EYS, FAM20A, GABRB2, GNG11, LRRC31, NCKAP5, ODC1, SEMA3D, SORL1, STRA6, VEGFA

Column: mmc3.docx-0-Gene
Caption: Table S2
Genes (10): BRCA1, BRCA2, CDKN2A, MN1, NF2, PIK3CA, SMO, STK11, TP53BP2, TRAF7

Column: mmc4.docx-0-Gene
Caption: Table S3
Genes (6): COL27A1, COL5A1, KIF13B, KNTC1, SPNS1, SSTR5
